Paper: PMC4547403
Gene lists read by software from the paper's tables and supplementary files (Rummagene). Names were converted to human gene symbols, whatever the organism studied; row order is not kept.

Column: 1471-2164-16-S9-S4.nxml--Unnamed_7
Caption: Out of 289 target genes, 142 were coregulated by more than one miRNA. Table **3**  Coregulated target genesDTNANTRK2PHF17DMDSEMA6DEPB41L4BBCAT1FAM13AGOLGA8AADHFE1ARHGAP24ATP8A1SLC39A14ERI2LGR4SETBP1INSIG1
Genes (28): ACAT1, ATP8A1, BACE1, BCAT1, BTG2, CXCL12, DTNA, ELAPOR1, ETV1, IFRD1, JADE1, KLF5, LIFR, LRCH1, MBOAT2, MKNK1, NTRK2, PELI2, RRBP1, SEMA6D, SGK1, SLC2A1, SNTB1, SULF1, TRAK1, USP2, VLDLR, VTCN1

Column: 1471-2164-16-S9-S4.nxml--Target_gene
Genes (17): ADHFE1, ARHGAP24, ATP8A1, BCAT1, DMD, DTNA, EPB41L4B, ERI2, FAM13A, GOLGA8A, INSIG1, JADE1, LGR4, NTRK2, SEMA6D, SETBP1, SLC39A14
